Paper: PMC7166052
Source: Rummagene, which extracts columns of genes from supplementary tables. Genes are given as human symbols even where the study used another organism, and not in the table's order.

Column: hiv-12-151.nxml--Phenotype
Caption: humans, MDSCs are not a defined subset but a heterogeneous population without specific markers (**Table 1**)  Cell Surface Markers for Human MDSCsCD11bHLA-DRCD14CD15CD16LinCD125CD124CD33VEGFR1CD83CD66b
Genes (8): CD14, CD33, CD83, CEACAM8, FLT1, FUT4, IL4R, IL5RA
